Gene lists read by software from the paper's tables and supplementary files (Rummagene). Names were converted to human gene symbols, whatever the organism studied; row order is not kept.

Genes (272): COL3A1 NPNT VWA5B2 LAMB4 OPTC PRG2 EMID1 COL25A1 EFEMP1 NTN5 COL22A1 FBN1 LAMA2 SRPX2 MMRN1 TNC FGL1 COL2A1 NYX COL4A6 CCN2 NCAN COL5A3 TNXB ASPN VWA5A NELL2 OTOG SPARC MATN1 TECTB MATN4 COL9A3 EFEMP2 VWA7 CHADL COL6A5 COL20A1 ZP3 VTN TSKU CCN1 COL28A1 ECM2 COL6A3 IGFBP2 MFAP3 TSPEAR MFAP5 COL16A1 COL14A1 COL4A5 COL23A1 COL6A1 THSD4 COLQ VWA3A PAPLN SPOCK1 LTBP4 LGI2 ZP1 ZP2 POMZP3 COL27A1 CHAD HAPLN4 VWF LAMC2 VCAN BSPH1 PODNL1 FNDC7 PXDN NDNF INTS6L LAMC1 AEBP1 VWDE KCP OMD FBLN5 IGFBP6 TGFBI BCAN IMPG2 COL8A2 CTHRC1 TECTA SLIT2 FGG KERA HAPLN3 NID2 COL7A1 EYS ESM1 ANOS1 OIT3 HSPG2 GLDN CRELD2 MXRA5 NTNG1 BGN BMPER FGA MFAP4 CCN6 CCN4 CRISPLD1 TINAGL1 SPON2 MATN2 TNFAIP6 HAPLN1 TINAG SMOC1 FNDC8 HAPLN2 IMPG1 EMILIN2 FRAS1 COL1A2 EMILIN3 SPOCK2 LUM CRIM1 SPP1 ZPLD1 DMBT1 FBLN7 FBLN1 FNDC1 GAS6 MMRN2 SBSPON FN1 NTN3 SRGN INTS14 MFGE8 IGFBP5 NELL1 IGFBP7 COL26A1 CILP2 NID1 NTN1 PXDNL COL9A2 VWCE PRG4 LRG1 CDCP2 THBS2 COL6A2 SPON1 RSPO3 COL6A6 LTBP3 COL18A1 COL4A4 VWA3B MFAP2 ELN HMCN1 ADIPOQ DSPP LAMB1 ECM1 OTOL1 FGL2 DCN SNED1 VWA5B1 FBN2 LTBP2 THBS1 LAMA4 SPOCK3 COL11A1 THBS4 PCOLCE MGP COL21A1 RSPO4 LAMB2 SLIT3 RSPO2 LAMC3 HMCN2 IGFALS IGFBP3 SRPX POSTN NTNG2 CRISPLD2 IGSF10 SMOC2 SVEP1 BGLAP EDIL3 CRELD1 FMOD COL5A1 COL12A1 MEPE COL11A2 IGFBP1 TNN AGRN COL8A1 COL24A1 MATN3 FBN3 LGI4 SPARCL1 PCOLCE2 COL9A1 ELSPBP1 AMELX COL4A1 IBSP IGFBPL1 LGI3 TNR LGI1 COL1A1 DMP1 LAMA1 FBLN2 THBS3 ABI3BP OGN AMELY RSPO1 IGFBP4 COL17A1 RELN LAMA3 FGB PRG3 AMBN EMILIN1 LTBP1 ACAN COL4A3 COL15A1 COL13A1 ZP4 LAMB3 COCH LAMA5 COL4A2 COL19A1 DPT SLIT1 NTN4 VWA1 EGFLAM MFAP1 PRELP VIT COMP CCN5 VWA2 CILP COL10A1 PODN EPYC COL5A2
Column: DataSheet_1.xlsx-S1-Supplementary_Table-S1_Gene_list_of_extracellular_matrix
Caption: size >2 cm and <5 cm before treatment and younger than 70 years ( **Supplementary Table S16**)  Click here for additional data file

Genes (1375): JAG1 SHC2 FGF16 ACVR2A PROCR CD3D BTK DEFB121 NCR1 DUOX2 SLC40A1 RASGRP3 FGA DKK1 GDF5 SOS1 TMSB4X PDGFRB PDGFB IL36R CGA DEFB135 CGB3 CSF2 HLA-DPA1 CD247 PLXNA2 ANGPT1 CALCA RLN1 COLEC12 NCK1 IGK JAG2 BRD8 CACYBP IL1RAP DCD HFE FYN OBP2B IL23A FGF14 TFR2 SCT NFKBIZ IGH JUND DEFA6 PTGER2 ROBO2 MAVS FABP12 IGF2R RSAD2 INSL4 AGT IL25 HLA-DRB4 NR1H3 KIR3DL1 CD70 RABEP2 FABP2 DEFB131B PTH2 LTBP1 HCK PI3 IL2RA OSTN RNASE3 SEMA5B CALCR PRLR IL9R MMP9 TLR3 SHC3 VAV3 FCGRT CGB5 SEMA3G CTSB CD74 SPAG11B THBS1 RXFP1 PSMD3 GPER1 S100A16 JAK2 LTBP4 IL13RA2 ARRB1 SEMA6C ELN IL38 IL7 GDF1 S100A7 TRIM27 RBP2 FABP7 CCL4 RAET1E PDCD1 DEFB129 NR2E1 TLR7 AEN CELA1 SPP1 NOX3 PIK3CA ADRB1 POMC DEFB110 AVP ISG20 AP3B1 GHSR F2R CD1A TNFSF10 PTGDS MTNR1B ADAR APOD HTR3D TK2 SLC10A2 SLC11A1 HLA-DRA VIPR1 DEFB127 NR5A2 CMTM3 PRKCQ PIK3R2 DEFB132 PPBP NR2E3 MAP3K14 CD3G CCR8 THRA CCK CTSG FGFR4 KIR3DL2 HSPA8 IL31 OSMR IL26 IL2RB CSH2 LHB CCL2 S100A12 EDN1 IGL SAA2 HLA-DQA2 PGR IL33 HTR3E IL4R CRHR2 LEP NODAL CCR9 SHC4 MDK QRFP KLKB1 ARAF MAP2K1 MBL2 SEPTIN7 CNTFR CCL14 KIR2DL3 SLC22A17 IREB2 ESRRG APOBEC3C FABP4 TNFSF14 IL17RA IL17C EDN2 RXFP2 KIR2DL5A FGF19 TNFRSF11A NEO1 IRF9 GPI PDIA2 IDO1 PLXNC1 FLT1 RARG CANX BMP7 MAPK14 TNFAIP3 NPR1 TNF FGR PAK1 NRTN CDH1 GNLY PROK1 ULBP2 DEFB1 RFX5 VTN SOS2 CCR6 F2RL1 TAP2 NR2F2 INSL6 GLP1R C5AR2 LCN15 PTPN11 BPIFB3 IFNL2 CD79A ARTN ENDOU PROK2 OPRM1 EBI3 TMSB15A RORA AVPR2 ACO1 IL17B CRP CXCL6 PRTN3 UNC93B1 NTS PTGER4 EPPIN CD320 PSMC6 BMP6 IL12RB2 VIM S100A2 HGF AHNAK NGFR S100A10 INSL5 LCN8 FGF8 S1PR1 SLIT2 CD28 NR3C1 PTX3 DUOX1 GH1 S100A13 TIE1 FSHR FAM3D ADRM1 SLPI MAPK3 TPM2 ERAP2 CCL16 GPHA2 HTR1A IL23R CMTM8 STC2 DLL4 AKT3 JUN KIR2DS5 PMP2 DCK LHCGR BRAF DEFB107B LTF HBEGF RETN TKFC HJV NFYC S100A9 GHRL NFKBIE FGFR2 FGF22 NRP2 TRHR CD1B FAM3C PIK3CG DHX58 NFYA BPIFB6 LEFTY2 TSLP SSTR1 APOBEC3H LEPR NPFF IGF2 TUBB3 DEFB114 PSMD4 PSMD8 DEFB113 SEMA4D TRH NPPC SEMA3E FGF9 ADIPOR2 NR2C2 LPA UMODL1 PLAU ADIPOR1 OPRL1 IL9 SOCS3 ESRRB LTA CARD11 IL12A MTNR1A CSF1 CMTM1 SPINK5 CCL4L1 DEFB118 IFNGR1 A2M SDC3 PNOC FPR2 HSPA1A IL10RA IL1B ECD AGRP SDC1 DEFA1B IL6ST EPGN MET UCN2 PTPN6 STAB2 RARA PSMD7 PRKCB NR1D1 ZC3HAV1 NR1I3 CXCL14 APOM FGFRL1 KIR2DS1 SHC1 PRKCA RFXAP MSR1 EIF2AK2 AQP9 PTH2R NFATC2 TNFRSF8 INS FABP5 BPIFA1 TRPC4AP C8G AMH HLA-E PLAUR HLA-C GALR2 ANGPTL4 RHOA FGF5 LBP VEGFC IL10RB EDNRB HNF4A PTHLH BTC NR4A1 OAS1 IL12B GDF6 NCK2 MASP2 CXCR4 HLA-DQB1 FGF10 OGN UBXN1 PLXNB3 IFNE PSME2 NOD1 FASLG DEFB115 PSMC1 PROC PGRMC2 TG LMBR1L DAXX CMKLR1 FLT3LG IRF7 IFNA17 PRF1 CBL ITK CDNF PSMD6 PSMD14 CLEC11A IL17D PAK5 IL17RD DMBT1 CXCL11 KIR3DL3 IFNA21 CD86 CBLB TLR4 GDF3 CXCL3 CCR5 S100P MIF IL4 TGFBR3 CCL5 NR6A1 CXCR6 VCAM1 TINAGL1 KL CRABP2 GDF11 TNFRSF21 CD14 KLRC3 INSL3 PSMB8 NGF IL27 GRAP2 NFATC1 PSME3 SEMA3A FGF6 HTR3B MAP2K2 SFTPD CHGA CLEC4M BMP3 IFITM1 RNASE2 APLN CSF2RB GCGR RBP5 IL17A DEFB136 PIK3R3 MLNR STING1 PDF CRIPTO3 IL36B CIITA HTR3A DEFB106A PMCH TNFRSF12A TMSB10 EPO DEFB125 IL21R CTSE PPP3R1 MPO XCR1 S1PR2 NOX1 PRLHR CD4 IL34 TGFBR1 VEGFA MX2 PPY GRP NFKBIA RXFP3 SEMA6B IFNW1 ULBP1 GZMB PPP3CC TNFRSF18 DEFB112 ROBO3 IKBKE IFNB1 IL17F TCF7L2 MYDGF PTN IL11 SSTR2 LCN10 ERAP1 AGER SYTL1 SDC4 COLEC10 LECT2 LTB4R2 PDK1 PSMD1 KIR2DL2 HMGB1 LCP2 RAET1G APOH PSMD2 ITGAV CSF3R NR4A3 S100A8 TLR1 IL2 IGF1 CXCL13 FGF20 FGF17 PRKCG AR DEFB124 VEGFD GUCA2A PPARD DEFB4B HLA-B PIK3CD ICOS ICAM2 FCGR3B SCG2 SEMA4C UCN3 GRB2 CCL21 IFNA5 TAPBPL DEFB104B CGB1 RNASEL SRC CTSS GSK3B VIP DEFB131A FGF18 LYN CALCB ANXA6 FABP6 IL36G S100Z NPY PSMC5 AGTR1 CCL22 UBR1 IL1RN CXCL5 GPHB5 GDF7 ELANE IFNA8 NMBR FPR1 TNFRSF10C PML C3 HAMP ANOS1 KIR2DL1 TRIM22 IL17RE EGF DEFA5 CD209 SSTR5 HSPA1L CCL15 HDGFL3 ABCC4 CHUK TAFA3 SEMA3B ZYX BCL10 RBP1 IL18 IKBKB CLCF1 PTGFR REG1A HNF4G GH2 BMPR2 FIGNL2 NR2F6 LCN2 CKLF HLA-DRB5 SLURP1 PPIA BPIFB2 MPL NCR3 CMTM4 S100A3 BLNK HSP90AA1 THPO CCL3L3 NTF3 IL20 INHA IFIH1 NR3C2 EPOR NRG1 STC1 MC1R CCR4 LRSAM1 GRN AREG CXCL1 IL1A GNRHR BIRC5 NPR3 HMOX1 RARB PIK3R5 LCN9 FGF13 RAF1 INSR TAFA2 NFATC4 ANGPTL3 HLA-DPB1 MUC5AC BMP15 OGFR CXCR2 DEFB103A ELAVL1 MR1 SP1 PLXNA4 GCG TMPRSS6 AZGP1 SST CCL27 NR1D2 TSHB LOC102724971 BMP8B NOS2 AIMP1 STAT3 IL15 HLA-DRB3 CXCL8 AMELX KLRK1 GHR GNRH2 CMTM7 SFTPA2 BPIFB4 SOCS1 PLXND1 KIR2DL4 NRP1 PLA2G2A MAPK1 DEFB105A NR1H2 CRLF3 BMP5 EDNRA HRG SERPIND1 ESM1 PTGER1 RORC PIK3CB REG3G MC4R NEDD4 LGR5 TGFB3 CSH1 CSRP1 IL10 IL17RB TXK DEFB105B ACKR4 ESRRA RNASE7 CD1D TYMP GDF2 CXCL2 HLA-F SORT1 ISG20L2 CCR1 VEGFB RABEP1 KIR2DS4 ITGB2 MLN PRLH GDNF TACR1 HLA-DOB NOX4 TOR2A R3HDML TGFBR2 NR2F1 PPP3CB PENK OBP2A TEK RAET1L CYSLTR2 GHRH PLCG1 SYK CCL28 CREB1 C3AR1 ESR1 CRLF2 ACTA1 TLR2 CST4 PLSCR1 DEFB4A CMA1 TNFRSF10D DEFA3 HSPA6 KLRC2 AVPR1B RAC1 FLT4 BPI CXCL17 PDGFA LACRT SEMG1 FOS INHBE PLCG2 CMTM5 CER1 TMSB4Y EREG TNFSF13 MALT1 PAK4 TYK2 GPR32 IAPP CD19 PDYN TNFRSF14 TBK1 NR4A2 SLC29A3 MAPK8 MARCO SEMA4G IL31RA ACVR1C KLRC4 RELA HTN1 PSMD10 NTF4 GIPR TLR8 IFNG IL11RA APOBEC3G OPRK1 MSTN BMPR1A GAST IL6 CAT ACKR3 PDGFC PLTP IL21 HSPA5 C5 RAC2 SEMA6A VIPR2 FGF23 NPPB CTSL LIMS1 PDGFD IL18R1 CSF2RA TNFRSF10A RXRB IL36RN FGF1 SEMG2 CHIT1 XCL1 MCHR2 ANGPTL5 TNFRSF9 SEMA4F KLRD1 ACKR1 LOC102723407 GMFB SEMA4B GIP IL32 TNFRSF17 FGF21 HSPA2 PLAAT4 ITGAL CD48 CSHL1 CD22 CD72 ADCYAP1R1 PSMC4 SEMA3C FSHB ORM2 TNFRSF10B IL16 PPP4C GPR33 FAS NCR2 DEFB103B FCER1G B2M LTBP3 SLIT1 ALB CD40 IL20RB NR2C1 GNAI1 AGTR2 HTN3 HLA-A HSPA1B RELB TANK CXCL16 IGF1R PI15 PAEP PSMC2 MMP12 CCL7 CCL3 FABP3 DEFB128 UTS2B CCL1 SEMA3F CGB7 AKT1 NDRG1 IFNA14 FCGR3A ADRB2 HDAC1 TAP1 DEFB116 TNFSF13B SH2D1B NFYB CASP3 CXCL10 PLXNA3 SEMA7A TNFRSF1B FABP9 NR0B1 IFNL3 CCL25 GFAP S100A6 TNFSF15 OASL LCN6 BST2 MC2R GREM1 SH2D1A MIA FAM3B DDX17 GDF15 DES SERPINA3 CX3CR1 IL5 ACTG1 BMP2 SEMA5A ULBP3 DEFB130B ACKR2 NFKB1 TRIM5 AMHR2 GHRHR BMP10 NOD2 KCNH2 EED PTAFR PLXNB1 CRIM1 OSGIN1 VDR CHP1 DEFB126 PTK2B VGF RLN2 FGF4 HLA-G HDGF MX1 LILRB3 GALR3 CD3E PDIA3 TAFA1 CXCR1 PRDX1 PAK2 LTBP2 TNFRSF4 SAA1 IL19 CHGB IL12RB1 CTLA4 NAMPT KIR2DS3 CRHR1 RBP7 FGF12 ZAP70 IL5RA CD1C WFIKKN1 MICA RASGRP1 LCK NENF CCL20 RETNLB NDP GAL BPIFB1 FCN2 IFNAR2 PGLYRP2 S100A5 GDF10 IL22 CTF1 PTGER3 CSK GBP2 INPP5D IFNA16 CLDN4 PF4V1 TNFRSF13B OXTR IL3 TNFSF4 IL13RA1 IL1R1 XCL2 CCL23 KRAS BCL3 IFNA4 ANGPTL1 THRB CD1E PPARG CRH IFNA2 CALR LCN1 AKT2 HTR3C PGLYRP1 INHBC IL37 DEFB119 GREM2 TNFSF11 PTGS2 CDK4 IRF5 RXRA PPARA LGR6 GALP LEAP2 S100G CD40LG TAFA5 GMFG TAC1 ANGPT4 PLXNB2 DEFA4 ADIPOQ CYBB ANGPTL6 CSF3 GPR17 GRK2 HCST CORT FGF2 SPAG11A PLXNA1 IL6R BPIFC WFDC2 CCN2 DEFB104A SFTPA1 IL22RA2 UCN SBDS ANGPTL2 CCR3 ECPAS BMP8A HLA-DMB IL17RC TPT1 CD8A CD81 CCL19 LRP1 CD8B PTGDR2 IRF1 BDNF HSP90AB1 BACH2 GDF9 TXLNA CSF1R CMTM6 NOS1 VAV1 TGFA TFRC IL36A NR0B2 STAT1 PTPRC FCGR2B NUDT6 RORB BID NRG4 PSMD13 GLP2R PGLYRP4 LAT MCHR1 GNRH1 SCGB3A1 SEMA4A IL15RA PSME1 JAK1 FGF3 LANCL1 TAFA4 LTB4R TCHHL1 OLR1 FGFR1 CGB8 IFNGR2 IFNA1 TNFRSF6B IL20RA TNFRSF19 TNFSF9 IKBKG INHBA NFATC3 PRDX2 NR5A1 IFNAR1 CXCL9 MICB KNG1 AVPR1A HLA-DMA KITLG CRABP1 MAPT IL13 RFXANK NR1I2 ACVR2B IL22RA1 TNFRSF1A MANF APOBEC3F RLN3 IFNL1 EGFR PYY CDC42 PDGFRA S100A14 RIGI CD244 NMB CMTM2 CCR7 TNFSF12 TMSB15B TNC IRF3 SEM1 MASP1 SEMA6D NPPA PPP3CA PTH PRL LMBR1 CD79B CCR10 BPIFA2 CHP2 ILK ARG2 CAMP SDC2 LEFTY1 FGF11 NRG3 KDR S100B CGB2 CCN3 CXCR5 PGC CCL17 IFI30 LGMN PPP3R2 PTK2 RBP4 FLT3 ORM1 TNFRSF13C AZU1 IL18RAP CCL8 ICAM1 UTS2 MAP3K8 KLRC1 PAK6 IFNA7 LTB S100A7A OPRD1 ISG15 CSPG5 PIK3R1 IFNLR1 AMBN APOBEC3A S100A1 NLRX1 HRAS PSMD11 CRLF1 IL7R PAK3 PCSK1 ROBO1 FGF7 TAPBP RAC3 WNT5A CXCL12 TGFB2 IL3RA DEFA1 CYLD CCL24 HLA-DOA ACVRL1 DEFB108B IL2RG CCN1 DEFB130A APLNR CCL11 BPIFA3 NFKBIB TGFB1 ANGPTL7 OSM NCOR2 OXT TNFRSF11B PGLYRP3 TSHR BMP4 SOD1 ADM2 CCL26 IFNA10 PGF DEFB123 ZC3HAV1L IL33R SH3BP2 LYZ ADM INHBB CCRL2 SCTR PTH1R PDGFRL CBLC DEFB106B TNFSF18 BECN1 TEC LIFR CRIPTO MUC4 IL24 CX3CL1 CCL18 TNFRSF25 FURIN RXRG HSPA4 DEFB107A CXCR3 ADA2 NRG2 NOX5 TYROBP PSPN DEFB134 HLA-DRB1 NRAS INS-IGF2 GKN1 LTBR CCL4L2 SECTM1 BMPR1B NFAT5 IFNK VAV2 CALCRL BPHL IFNA6 CCL3L1 IL27RA FGFR3 MC3R C5AR1 LCNL1 S100A11 CCL13 EDN3 SKIC2 ACVR1B CYSLTR1 PCSK2 PSMC3 HLA-DQA1 SEMA3D CETP TNFSF8 PF4 PTGDR LCN12 ENG TRAF3 CNTF CR2 BMP1 IFNA13 NR1H4 PSMD5 LIF ESR2 LGR4 LALBA IL1R2
Column: DataSheet_1.xlsx-S3-Supplementary_Table-S3_Immune_related_genes_download_from_www_immport_org
Caption: size >2 cm and <5 cm before treatment and younger than 70 years ( **Supplementary Table S16**)  Click here for additional data file

Genes (1357): CXCR4 IKBKE AGRP NOS1 VEGFA FCGR3B CCR4 BPIFB2 FGF18 IL12A SST SH2D1A PF4V1 TLR7 PSME2 CNTFR KLRK1 BPHL FGF11 SEMA5A HLA-DRB5 PPP3CB GDF15 ADIPOQ MASP2 IFNA10 ADIPOR2 DEFB132 TYMP PPARD TMSB15B S100A14 CCL17 R3HDML CXCL3 PTN FGF8 PENK PDCD1 BPIFB4 PDGFC S100P IL1RAP PAK1 GRAP2 TAPBPL TAFA2 VAV3 INSL5 BMP8B INSL3 CD244 NR2E3 LOC102724971 IL6 GPI JAK1 LMBR1L TFRC TNFRSF10A NR1H4 AVPR1A IL17F SYK HSPA6 FLT3 NFAT5 EDNRA RETNLB IL31 IL7R CGB8 NR4A3 XCR1 NR2C1 PTAFR CD1C DEFB131A BMP8A CMTM2 LMBR1 PTGDS MET MX2 ARAF VTN PGF CGB7 DEFB135 TNC NCK2 FCGR2B CD40 SLC11A1 IL10 PCSK1 SPAG11A RNASE3 RARG CCR3 STC1 CALCR CD4 NR1H3 IL11RA LHCGR ADRB1 RXFP2 RASGRP3 SEMA4G PDF TEK GDF11 SLIT2 IFNA7 GPHB5 IL4R HTN1 LGR6 IFNK MUC4 PRF1 FSHR PCSK2 IL21 IFITM1 PGLYRP4 IFNLR1 PTH2 CX3CL1 PTGS2 NR4A1 GLP2R ORM1 PDK1 DEFB115 RXFP1 PIK3CA VAV1 EDN3 MIA APOBEC3A FAM3B COLEC12 HSPA2 NRP2 EGF NFKB1 IFNA16 FABP5 IFNAR2 CD3D INHBB TMSB4Y IL20RB CD72 TGFA TAFA5 STC2 VGF CXCR1 IL25 RELB RSAD2 C3 SEMG1 RAET1E MSTN IGL HTN3 NFYB TNFRSF8 LECT2 SPP1 IL13 ITGAL BMPR1B TINAGL1 GH1 PTH SDC1 IL1R2 KCNH2 GAL OLR1 RNASE2 FLT1 FAS PIK3CB CMTM8 CTF1 ESRRB DDX17 TIE1 SKIC2 SCTR ESRRA FGA RORA BTC GUCA2A CALR IL16 DEFB128 TXK RHOA SHC4 AKT3 IL23A CCR7 TNFSF13 FABP6 GKN1 PSMD10 IL9 PRLHR HMGB1 CXCL11 PNOC TFR2 LRSAM1 IL2RB CCL4 CYSLTR1 CYSLTR2 PLXNB1 IL18R1 POMC FSHB FGF2 DEFB126 PSMD5 MBL2 TACR1 MPL BRD8 F2RL1 HLA-DQB1 IL31RA LGR4 KNG1 PSME1 DEFB104A IL36G AGER TMSB10 INHBC LGMN JUND UBXN1 MICA IL36B NR5A1 IL18RAP LBP PSMD3 NFATC4 IFNL1 LCN9 JAG1 CSF3 RAET1L CCL20 PLTP ELANE RAC3 IKBKG NR6A1 VEGFD MC2R CETP PSMC2 SCT NOD2 NMBR PTX3 ULBP1 C5AR2 IL23R PRKCG PLXNB3 SLPI AR KIR3DL2 DEFA5 TNFRSF10C FABP7 AGTR1 IFNA14 EPO CD247 SLIT1 PLA2G2A CLCF1 GDF5 PAK5 RABEP2 TCF7L2 CD8A RABEP1 TKFC CD209 LCP2 PLXNB2 PGRMC2 PTGER3 DEFB106B NUDT6 CD48 NFKBIA LCN10 IL6R PDGFA IL4 TSLP CCL18 DAXX INHBE PAK2 SOS1 ESR1 NOD1 BID ACVR2A PDGFD ARG2 UNC93B1 DEFB107A CXCL9 S100A8 UCN2 STING1 CACYBP ELAVL1 PPP3R2 IL27 MMP12 CSK TAFA4 PSMC6 NR0B2 TEC OBP2A CCN3 EGFR TNFRSF4 IKBKB QRFP LAT IL17RB CGB2 PIK3R5 PSMD14 CXCR2 ROBO1 AVPR2 RBP2 HLA-DMB B2M IL33 ARRB1 CYLD UCN3 ROBO3 IDO1 AMH CXCL12 IL17RE EPGN HNF4G IL22RA1 ADAR TYK2 PLSCR1 CDNF SH2D1B PRL SEMA3B BPIFB6 ORM2 DEFB121 NRP1 INSL6 FGF7 IL10RB TRAF3 OPRL1 PGR IFNL3 CRIM1 MYDGF OSTN PTGER2 NOX4 SRC S100A13 TSHB APOM C5 IFNA1 ADRM1 IRF3 CCL2 ADM LACRT APOBEC3H CCL8 SEMA3C KLRC2 S100Z APLNR IFNGR1 NPPB CNTF HLA-DPB1 FLT4 DEFB118 CTSL CHGA PLXNA4 CXCR5 CTSG DEFB108B CKLF HNF4A IL20 PTPN11 IFNA5 IL1A GALR2 CCL3 DEFB131B PTK2B TRIM22 GRP RNASE7 IL21R IL12B BMPR1A BPIFA3 IL1B CCL15 MPO CALCRL TNFRSF14 CCL25 MC1R DEFB113 LEPR BMP7 IL13RA1 TNFSF8 KLRD1 PPP3R1 NFATC2 PLXNA2 HBEGF ESR2 SAA2 C5AR1 HTR3A S100A3 DLL4 PTGDR2 GBP2 NAMPT IL27RA TRH DEFB114 DEFB107B DCD FGF19 NFKBIE IRF1 CDC42 NR5A2 HTR3E VEGFB S100G NOX1 CLEC11A AGT LTBP4 FGF23 FABP2 S100A5 TNFRSF13B STAT1 TAP2 LCN15 PSMD2 PAK6 SEMA3D BMP10 MX1 TNFRSF9 DEFB4B DEFA1 CRLF1 NOX5 HCST CSPG5 IL20RA AKT2 S100A7 RAET1G ARTN SOCS3 SFTPA1 ACKR1 EREG IL3RA NDP PTGER4 IL22RA2 SFTPA2 IL33R PPP4C AZGP1 TNFRSF10D UTS2B CD320 DUOX2 LIFR CMTM7 IFNA8 NFYA DEFB136 AVPR1B RBP4 IGF2R THRB IAPP TUBB3 LCN1 ANGPTL4 FGF9 S100A10 PSMD13 DEFB4A MTNR1A HAMP PSMD11 OSM IFNA21 S100A1 CD1A IL17RC EPPIN SEMA4A PIK3CD MLNR SHC3 IL3 SSTR2 IL38 WFIKKN1 TLR8 DEFB104B LANCL1 IL11 FGF3 PSMC1 CXCL17 BCL10 CXCR6 NENF TNFRSF1B PMP2 GDF7 CCL13 ELN CXCL5 LEP ANGPT4 INHBA CDK4 GNLY PTGDR CCL14 EDN2 TNFSF9 EED CCL21 APOBEC3F NPPA FAM3C CD40LG SDC4 ICAM1 PRDX1 EIF2AK2 NR1D2 LRP1 IL9R CSRP1 S100A2 PI3 IFNAR1 RAC2 CLEC4M HSPA1L HSPA5 BPIFA1 OPRM1 RXRA TNFSF4 NR1D1 AVP MAPK1 LTBP3 SFTPD CGB1 UBR1 TGFB1 GRN DUOX1 ACKR2 TMPRSS6 NCK1 CMTM6 HSP90AB1 GSK3B SLC40A1 ANGPT1 CBL BMP15 GALR3 LTB4R2 IRF5 FGFR3 IRF7 FCGRT RIGI TNFSF13B PDGFRA SEMA6B CBLB MC4R HLA-DRA MAP3K14 IFNA17 CSHL1 CXCL14 IREB2 PRKCB CHP2 CXCR3 PRKCA TNFRSF18 GDF3 CHUK TPM2 CCL24 TRIM27 RLN1 FGR ILK CXCL16 PTH2R MAP3K8 CGA IFNA4 LCNL1 GNRH1 SEPTIN7 NTF4 HLA-DRB1 BMP6 NCR3 WNT5A HGF MAPT HLA-E ADA2 FABP3 FASLG SEMA4C IL2RG ACKR3 LCN12 GREM1 XCL2 IFNA13 INHA TAFA1 FCGR3A GRK2 LTBP2 SEMA4F CXCL2 ZYX TNFRSF19 PRDX2 PRTN3 TNFSF12 GNRHR HRG COLEC10 KDR ABCC4 ADRB2 TOR2A CMTM1 ANGPTL3 FLT3LG TNFRSF11A PI15 HLA-B SHC2 CREB1 CXCL6 ADIPOR1 RAF1 PTH1R TLR3 GDF9 ERAP1 ITK CSF1R PSME3 IGF2 NR2F6 MAPK8 ADM2 PTGER1 NRTN S1PR1 GPR32 GDNF CALCB INS-IGF2 SEMA3A TGFBR1 PPARA IL1R1 HLA-DQA2 PLXNA1 BPIFC KIR2DL4 ITGAV CRABP2 HSPA8 A2M PROCR INSR CD3G DEFB112 MAP2K2 HCK NCR1 GMFG PIK3R1 DHX58 REG3G TAC1 CAMP CD8B CCN2 IL15RA IFNB1 CAT MAPK14 BMP3 NR3C1 NOX3 HLA-DMA LTBR TNFAIP3 RORB IFNW1 CER1 VIM MTNR1B GHRL THBS1 BMP1 NDRG1 RFX5 GNRH2 SDC2 TNFRSF1A CSF2RB CGB5 SLC29A3 WFDC2 GIPR GDF6 FGFRL1 IL5RA TNFSF15 ESRRG IL1RN IL10RA FGF6 PPIA C3AR1 CRLF3 IFIH1 HFE MAP2K1 ACO1 CCL26 BMP2 NCOR2 TGFB3 OAS1 BPIFA2 MDK RBP5 ACKR4 FGF17 ACVR1B CGB3 ITGB2 MC3R CCR5 FGF10 PSMD1 F2R REG1A PPP3CA PIK3R3 TG IL32 CANX LTBP1 FABP4 CXCL13 PLXNC1 CRHR1 LIMS1 GDF2 TSHR INS UMODL1 CD79A LHB CD1E GPR17 ICOS CHP1 VCAM1 IL12RB2 MUC5AC TNFSF10 SEMA7A TGFB2 IL17RA PLXNA3 ISG20 PTHLH LEAP2 IL37 ANXA6 FCER1G BRAF DEFB1 IFNA2 IL26 IL19 PPP3CC APLN CRIPTO SHC1 RXRB CCL16 DEFB125 CASP3 TAP1 SEMA6A IRF9 S100A9 RORC CRH HTR3B S1PR2 ULBP2 IL17C CD3E ROBO2 NFKBIB BST2 BCL3 SEMA3G FAM3D SLURP1 FPR2 EPOR PDIA2 GNAI1 CDH1 OSMR GPHA2 HSP90AA1 CXCL1 FOS MANF PROC MR1 SOS2 NFKBIZ ADCYAP1R1 SEMG2 SP1 CX3CR1 LCK IL22 PRLH SEMA5B CRIPTO3 AMBN CTSB BMP4 PGC HDAC1 FABP9 CMTM3 HSPA1B KRAS KLKB1 MASP1 PAK3 HMOX1 HDGF CTSE CIITA TGFBR3 PTK2 IL17B IL12RB1 AMHR2 DEFB103B HLA-G KLRC3 RLN2 FCN2 MIF HDGFL3 CCR9 NGF FGF14 IL6ST PPY NR2F2 PSMD8 TMSB15A TLR1 IFNE JAG2 TK2 PLAU SPINK5 HLA-C NR4A2 HSPA1A IL7 CCL23 CXCL10 PTGFR INPP5D TNFSF14 PSMD7 CCRL2 BMPR2 DKK1 SORT1 PML NTS CCR10 CD14 CD1D ACVR1C PPARG CSF2 HLA-DOB RARA BTK TANK SEMA3F GCGR BECN1 INSL4 AREG CCL5 HLA-DOA TXLNA GHSR NLRX1 PSMC5 MSR1 PLAAT4 SOD1 TRPC4AP BPI BPIFB1 CCL27 PDIA3 CD19 KIR3DL3 DEFB106A NRG3 ECPAS TYROBP AKT1 PTPRC TNFRSF11B IFNL2 LGR5 PMCH PDGFRL IL15 PPBP GPER1 PLCG1 CBLC IL17RD CORT TAFA3 NR1I2 RLN3 SPAG11B HLA-A PGLYRP1 NR2E1 KLRC1 DEFA4 GZMB NR0B1 PSMD6 CLDN4 CSF2RA HTR1A SECTM1 ACTA1 S100A7A FGFR1 NMB APOH CD79B TNFSF11 CCL19 LTB IL5 CD70 RFXANK CCL7 DMBT1 TAPBP PSMC3 OGN SERPIND1 S100A12 CSF3R SLC22A17 VIPR1 APOD KLRC4 RAC1 ERAP2 SSTR5 UCN ALB NRAS TRHR FGF22 CSH1 ACVR2B IL24 GDF10 AEN FGFR4 TNFRSF21 ISG20L2 SERPINA3 NPR1 PGLYRP2 CXCL8 GHR BDNF OGFR LIF IL18 CR2 ANGPTL5 HJV CCL22 GHRHR ANOS1 NCR2 FGF13 ISG15 PAK4 CHGB VEGFC DEFB105A EDNRB APOBEC3G RFXAP IFNG S100A6 NRG4 MARCO FGF4 PROK1 IL2 ANGPTL1 IL36RN PDYN HTR3D RELA VIPR2 GPR33 MLN NTF3 TNFRSF10B DEFB129 CSH2 CELA1 FGFR2 DEFB103A S100B CCL11 NFATC1 C8G PRKCQ SAA1 FGF1 KIR2DL3 LEFTY1 LCN2 DEFA3 LCN8 DEFB105B GHRH RXFP3 ENG OSGIN1 PSMD4 CD22 PSPN RXRG PSMC4 SYTL1 FGF20 SOCS1 CMTM5 ZAP70 HLA-DQA1 HSPA4 DEFB123 IFNA6 SBDS TGFBR2 SEMA3E DEFA6 THRA LYZ PSMB8 DES GH2 CALCA EDN1 STAT3 STAB2 LEFTY2 LTA OPRD1 PTPN6 IL36R NPY CCN1 NR1I3 IL17D JUN DCK VDR MAPK3 PAEP PROK2 CD86 BIRC5 MCHR2 TRIM5 HRAS PIK3CG TBK1 GCG APOBEC3C PIK3R2 CCL1 CCL3L1 GREM2 FGF5 IL13RA2 KITLG AIMP1 DEFB127 FGF12 SDC3 CD1B OXT CMA1 TLR2 PLXND1 VIP IFNGR2 MAVS UTS2 RBP7 BLNK MALT1 CSF1 FURIN KIR3DL1 VAV2 CRHR2 CRABP1 FIGNL2 IL17A BACH2 IL34 LILRB3 IFI30 DEFB124 OBP2B GMFB KIR2DS4 RARB LTB4R FPR1 TNFRSF25 SCGB3A1 TMSB4X ICAM2 NOS2 AGTR2 RASGRP1 ANGPTL2 PYY NPPC SEMA4B TNFSF18 ZC3HAV1 NR2F1 MICB XCL1 PF4 CCK CTLA4 DEFB119 PRLR NEDD4 TNFRSF17 AP3B1 MCHR1 SH3BP2 AZU1 PLAUR CCR6 NR2C2 PDGFB HTR3C CYBB TCHHL1 NFYC FGF21 CCR1 CMKLR1 PDGFRB KIR2DL1 IL2RA NRG1 LYN CCL28 CD28 DEFB116 ULBP3 ZC3HAV1L ACVRL1 ENDOU TNFRSF12A CRP PLCG2 NRG2 TNF ACTG1 AHNAK CHIT1 SLC10A2 TNFRSF13C BPIFB3 HLA-F RNASEL DEFB110 ANGPTL7 S100A16 CARD11 DEFB134 GRB2 CMTM4 CST4 SEMA6D THPO SEM1 GIP CRLF2 GALP CD81 S100A11 NPR3 AQP9 JAK2 SCG2 ANGPTL6 CD74 LPA FGF16 NFATC3 MMP9 NR1H2 ESM1 RETN LCN6 AMELX EBI3 SSTR1 CCR8 CTSS HLA-DPA1 LALBA SEMA4D LTF FABP12 TLR4 PGLYRP3 OASL IL36A ECD GFAP NODAL OPRK1 TPT1 KL OXTR CCL4L2 IGF1R SEMA6C GLP1R NEO1 NGFR BMP5 IGF1 NR3C2 GAST RBP1 FYN
Column: DataSheet_1.xlsx-S4-Supplementary_Table-S4_Genes_in_6_modules_obtained_by_WGCNA
Caption: size >2 cm and <5 cm before treatment and younger than 70 years ( **Supplementary Table S16**)  Click here for additional data file

Genes (469): VEGFB LCN6 COL27A1 NID2 CCN1 PDGFB GRP IL33R GREM2 FGG CHAD STAB2 PDGFD FGF1 PRG4 COL6A5 FBLN7 CTSG RXRG ESM1 LAMB2 TNFRSF11B MXRA5 SVEP1 NRP1 OPTC CRELD1 IL17D COL6A3 SLIT2 LUM KCP EDNRA LAMB4 GFAP PRG2 LGI1 FNDC1 FNDC7 RSPO3 CCL16 CTF1 COLEC12 HMCN2 FRAS1 ANGPTL2 TFR2 TSHB COL13A1 ACTA1 LAMC3 DES FGF2 ELSPBP1 COL6A1 OGN FGL1 COL1A1 F2RL1 TGFB1 COL20A1 FGF7 NELL1 NPNT ECM1 DCN GHR CCN2 ANGPTL5 BGN DSPP TSKU CCN3 NR2F2 CRISPLD2 IGFBP4 TINAGL1 TIE1 LAMC1 VWA3A ROBO3 A2M TPT1 NOX4 LEPR IGF1 ZP4 PROCR PCOLCE THBS3 COL6A2 PLAU HGF SCGB3A1 COL9A2 CLEC11A MMRN2 NTN3 PGF EMID1 EDN3 PDGFRL FGFR1 FABP6 FBN1 F2R DEFB126 COL2A1 FGF16 VCAN NGF IL11 ACVR1C PRELP COL8A1 JAG2 COL17A1 AKT3 COL16A1 AMELX GREM1 PTH1R PTGER3 TGFBI IMPG1 BSPH1 LAMA3 AVPR2 WNT5A GDF9 TNFRSF10D TNR MFAP2 MGP VWA3B PLXND1 THBS4 SPOCK3 IGFBP5 LEP ACVRL1 RSPO1 DLL4 SCTR TGFBR2 SPOCK2 DEFB132 VIT CDCP2 COL25A1 SEMA6D VEGFD NTNG2 SEMA6B IL4 CRIM1 VWDE LGI4 COL6A6 MASP1 FGB ACVR2A TNXB COL9A1 SDC1 AVPR1A SRPX2 ACKR3 VDR NPR1 EFEMP1 MFGE8 PMP2 NR4A1 SEMA6C RBP7 FGF20 CLCF1 PLXNA2 RNASE7 ZP2 VWCE COL5A1 CRISPLD1 GPR17 JUN COL18A1 SPON1 NCAN NDP PTGDR2 NRP2 POSTN SSTR2 ECM2 BMP4 SEMA3E IGFBP2 NTN1 COL4A2 IL1R1 PCOLCE2 ZP3 SPARCL1 MATN3 COL19A1 NID1 PDIA2 FGA VIPR2 ADCYAP1R1 NOS2 EMILIN1 BIRC5 CGB7 RSPO4 IGFBP6 MFAP4 BGLAP FLT4 OTOL1 IL33 NYX LAMA2 LTBP3 SPARC MATN2 FABP4 FNDC8 KERA LAMB3 SLC40A1 FBN2 LGI2 AMELY COL4A6 BMPER FBLN1 ABI3BP SPP1 TGFBR3 FBN3 IBSP COLQ SEMA3D KCNH2 FBLN2 HSPG2 TINAG MSTN COL11A1 AGRN EMILIN3 PTHLH FGF5 SLIT1 CCL14 INHBA CTHRC1 PDGFA SSTR1 UMODL1 PXDN TGFB2 MFAP3 RSPO2 NR5A2 THSD4 FOS PDGFRB OMD AREG PXDNL NTNG1 IGFBP3 VIP PODNL1 EDN2 TECTB THBS1 SLIT3 TNFAIP6 BMP1 NGFR SMOC1 PLXNA4 COL1A2 DMBT1 SEMA3G HMCN1 ELN OTOG FLT1 SBSPON INHBB ALB IGFBP7 ESRRB ACAN PLXNC1 FN1 TEK TAC1 PI15 VTN EYS VWA5A CILP2 MATN4 COL9A3 COL21A1 MFAP5 PAK5 DPT ANGPTL1 LAMA4 LAMC2 CXCL14 RELN SCG2 PRG3 NR2F1 OXT AEBP1 GDF6 COL5A2 ZP1 PTN TGFB3 KL ZPLD1 PENK FGF18 SPON2 COL4A1 HAPLN3 MFAP1 NTN4 MATN1 IGFALS PODN HAPLN2 CRHR2 PAPLN ANGPTL7 LAMA1 EFEMP2 AGTR2 SDC2 CHADL HAPLN4 RXFP3 VWA5B1 UCN2 COL4A4 IGFBP1 THBS2 SNED1 CX3CR1 AMBN CMTM3 EMILIN2 NR3C2 CXCL12 LTBP2 TNN EGFLAM COL12A1 CRLF1 VWA1 SPOCK1 RBP4 TNFRSF19 NTF4 DMP1 APLNR RORB ENG COL11A2 CALCRL LAMB1 SRPX JAG1 VWF CILP EDNRB MMRN1 ADIPOQ TNFSF4 HAPLN1 TSPEAR COL14A1 COL24A1 LRG1 SEMA5A EPYC COL3A1 IGFBPL1 ENDOU COCH R3HDML KDR COL8A2 LAMA5 GAS6 COL10A1 PPARG IL17B SCT IMPG2 LTBP4 IGF2 COL4A3 NDNF ACKR1 VWA5B2 S1PR1 CRELD2 GLDN EDIL3 IL1RAP NELL2 TSLP LCN10 COL15A1 POMZP3 COL28A1 MEPE PDGFRA SRGN OSMR LTBP1 LGI3 NRG1 ELANE COMP OXTR TECTA IGSF10 COL4A5 BCAN VWA7 VWA2 IL13RA2 VEGFC COL23A1 COL5A3 LRP1 GDF3 APOD OIT3 GDF10 ASPN NTN5 TPM2 TNC ACKR4 VIM COL7A1 COL22A1 FMOD COL26A1 FCN2 CMA1 CSRP1 ANGPT4 FGL2 SMOC2 FBLN5
Column: DataSheet_1.xlsx-S7-Supplementary_Table-7_Results_of_univariate_cox_regression
Caption: size >2 cm and <5 cm before treatment and younger than 70 years ( **Supplementary Table S16**)  Click here for additional data file

Genes (261): CRIM1 ESM1 COL11A2 CRISPLD1 HSPG2 SLIT3 COL4A4 MFAP2 PODN LAMB4 COL19A1 VWA5B1 SLIT1 LAMB2 COL28A1 COL5A3 LAMA1 OGN PRELP ECM1 FNDC1 ASPN COL8A2 NID2 ELN LAMA3 FGA LAMB1 AEBP1 DSPP CCN5 EGFLAM SBSPON RSPO4 VWCE COL4A1 SRGN IGFBP4 PXDNL LTBP2 COL9A1 SPOCK1 BCAN SVEP1 EPYC IBSP EFEMP2 COL6A1 NYX CILP2 COL6A2 MATN3 FNDC8 DMBT1 THBS3 LTBP1 LTBP3 CCN2 COL13A1 AMELX KCP HAPLN3 LTBP4 BMPER COMP COL26A1 CTHRC1 NTNG2 COL6A3 PCOLCE2 TNR INTS6L VWA5A COL7A1 SMOC1 VCAN MFAP3 COL27A1 NTN3 FBLN1 COL6A6 COL6A5 LRG1 POSTN TNC RSPO2 NELL1 IGFBP5 VWA5B2 HAPLN4 COL17A1 IGFBP6 COLQ LAMC2 MEPE RSPO1 TNXB COL25A1 EMILIN2 IGFBP1 NDNF SRPX POMZP3 VWA3A HMCN2 COCH VWA7 IGSF10 PXDN SPP1 COL15A1 NCAN IGFBPL1 MMRN1 GLDN EMILIN3 THBS4 AMBN CRELD2 NTN1 MGP COL4A2 CCN1 FRAS1 CILP SPARCL1 LAMB3 LAMC3 SPOCK2 VWF TECTA FBN3 MFGE8 COL23A1 CHAD DMP1 NID1 VWDE FBN1 ABI3BP THBS1 COL5A2 NTN4 ANOS1 BGN COL11A1 TSKU ZP2 PRG3 THSD4 VWA3B COL9A2 COL2A1 FN1 FBLN7 COL4A5 THBS2 LGI2 LAMC1 IGFBP7 FNDC7 COL4A6 COL1A1 COL18A1 RELN FGB COL8A1 VIT FBLN5 PODNL1 CCN6 MMRN2 MATN4 GAS6 MATN1 OMD HAPLN1 COL10A1 AMELY OPTC LUM COL20A1 COL12A1 PRG2 EDIL3 COL3A1 NPNT ZP4 VWA1 TSPEAR OTOGL NTN5 OIT3 SNED1 SMOC2 ELSPBP1 TECTB MFAP1 NTNG1 IGFALS LAMA2 FBN2 IGFBP2 COL16A1 EYS SRPX2 CCN4 EFEMP1 LAMA5 TNFAIP6 DCN FGG COL5A1 CRISPLD2 FBLN2 FGL2 EMILIN1 IGFBP3 HMCN1 KERA DPT MXRA5 ZPLD1 COL4A3 SPOCK3 AGRN CRELD1 CHADL ECM2 FGL1 LGI4 IMPG2 ACAN COL14A1 COL21A1 TGFBI RSPO3 IMPG1 ZP1 COL1A2 MFAP5 PRG4 TNN COL24A1 FMOD HAPLN2 EMID1 SLIT2 LGI1 COL9A3 LGI3 INTS14 MFAP4 ADIPOQ PCOLCE PAPLN SPON1 COL22A1 LAMA4 NELL2 SPARC
Column: DataSheet_1.xlsx-S13-Supplementary_Table-13_Differentially_expressing_genes_between_patients_with_pCR_and_RD
Caption: size >2 cm and <5 cm before treatment and younger than 70 years ( **Supplementary Table S16**)  Click here for additional data file

Paper: PMC9331652
